Paper: PMC12675662
Source: Rummagene, which extracts columns of genes from supplementary tables. Genes are given as human symbols even where the study used another organism, and not in the table's order.

Column: 41467_2025_65907_MOESM3_ESM.xlsx-Oligonucleotides-Unnamed_2
Genes (7): CNOT3, ZFC3H1, PABPN1, SKIC3, DIS3L, CNOT4, HBS1L
